Paper: PMC11189536 (part 2 of 2)
Gene lists read by software from the paper's tables and supplementary files (Rummagene). Names were converted to human gene symbols, whatever the organism studied; row order is not kept.

Column: 41598_2024_64251_MOESM4_ESM.xls-Downregulated_genes-elements
Genes (2300): AAMP, ABCA8, ABCC3, ABCC6, ABHD14A, ABHD17A, ABHD17B, ABHD6, ABI1, ABI2, ACACB, ACAD11, ACE, ACER2, ACKR1, ACKR3, ACKR4, ACKR5, ACOT1, ACOT2, ACOT8, ACOXL, ACRBP, ACSM5, ACVR2A, ACVRL1, ADAMTS8, ADAMTSL3, ADAR, ADARB1, ADCK5, ADCY4, ADCY9, ADD2, ADD3, ADGRE5, ADGRF5, ADGRG2, ADGRG6, ADGRL1, ADGRL3, ADGRL4, ADGRV1, ADHFE1, ADI1, ADIRF, ADORA2A, ADORA2B, ADRA1A, ADRA1B, ADRA2B, ADRB1, ADRB2, AEBP1, AFAP1L1, AFDN, AGER, AGO4, AGPAT3, AGRN, AGTRAP, AHNAK, AHR, AHSP, AIM2, AJAP1, AK1, AKAP11, AKAP12, AKR7A3, ALAS2, ALDH1A1, ALDH1A3, ALDH3B1, ALDH5A1, ALDH6A1, ALKBH2, ALKBH8, ALOX12, ALOX15, ALS2CL, AMIGO2, AMOT, ANGPTL4, ANK1, ANK2, ANKRD26, ANKRD29, ANKRD42, ANKRD50, ANKS1A, ANO1, ANO7, ANP32E, ANTXR1, ANXA3, AOC3, AP4S1, APBB1, APH1A, APLNR, APOC1, APOL3, APOOL, APRT, APTX, AQP4, ARAP2, ARAP3, ARF5, ARFGEF1, ARHGAP12, ARHGAP20, ARHGAP29, ARHGAP31, ARHGAP5, ARHGEF1, ARHGEF15, ARHGEF25, ARHGEF3, ARHGEF37, ARHGEF4, ARHGEF9, ARID3B, ARID4B, ARID5A, ARL13B, ARL5A, ARL5B, ARL5C, ARL6, ARMC3, ARMC7, ARPP21, ARRDC1, ARRDC2, ARSK, ARTN, ASAP2, ASB3, ASCC3, ASH1L, ASIC1, ASMTL, ASPH, ASS1, ASTE1, ASTN1, ATAD1, ATAT1, ATF2, ATL2, ATOH8, ATP10B, ATP11C, ATP1A2, ATP1B4, ATP2A3, ATP2B4, ATP6V0B, ATP6V1F, ATRAID, ATRNL1, ATRX, ATXN3, AVIL, AZIN1, AZIN2, B2M, B4GALT2, B4GALT4, B4GAT1, BAMBI, BANF1, BANK1, BBS7, BCAM, BCHE, BCL11B, BCL2L11, BCL7A, BCL7C, BCORL1, BEAN1, BEND5, BET1, BIVM, BLK, BMP15, BMP6, BMPR1A, BMPR2, BMX, BORCS8, BPGM, BRF1, BRSK1, BST2, BTBD2, BTBD3, BTBD7, BTNL9, C10orf67, C11orf71, C12orf57, C12orf75, C15orf61, C19orf33, C1D, C1GALT1, C1GALT1C1, C1QTNF5, C1orf198, CA4, CABP4, CACFD1, CACNB2, CACNG4, CACYBP, CADPS2, CALCRL, CALM3, CAMK2B, CAMK2D, CAMK2N1, CAMKK1, CAMSAP3, CAPN7, CAPN8, CAPS, CARD10, CARHSP1, CARS2, CASD1, CASKIN2, CASP1, CASP12, CASP2, CASP8AP2, CASZ1, CAV1, CAV2, CAVIN1, CAVIN2, CAVIN3, CBFA2T3, CBX3, CBX7, CCDC117, CCDC126, CCDC152, CCDC167, CCDC170, CCDC3, CCDC33, CCDC39, CCDC68, CCDC8, CCDC85A, CCDC85B, CCDC88B, CCDC9, CCDC9B, CCL5, CCM2L, CCN5, CCNE2, CCNI, CCNJL, CCNT2, CCRL2, CCT6B, CD1C, CD226, CD24, CD247, CD27, CD320, CD3D, CD3E, CD46, CD48, CD52, CD6, CD69, CD82, CD8A, CD93, CD96, CDC14A, CDC34, CDC42BPG, CDC42EP1, CDC42EP4, CDC73, CDH5, CDHR2, CDIN1, CDIPT, CDK14, CDK17, CDK19, CDK5, CDKL5, CDKN1B, CDKN2A, CDO1, CDPF1, CDS2, CEACAM1, CELA2A, CENPC, CEP126, CEP131, CEP57, CEP83, CERS4, CERT1, CFAP107, CFAP144, CFAP221, CFAP276, CFAP77, CFD, CGGBP1, CGN, CHAC2, CHCHD10, CHCHD2, CHIT1, CHM, CHODL, CHORDC1, CHP2, CHST3, CHTF8, CHUK, CIBAR2, CIDEC, CIMAP1B, CIRBP, CKB, CKLF, CLASP2, CLCA2, CLDN1, CLDN10, CLDN23, CLDN5, CLDN8, CLEC14A, CLEC1A, CLEC3B, CLEC4G, CLEC9A, CLIC3, CLIC5, CLK1, CLK4, CLN3, CLOCK, CLSTN1, CLSTN2, CMC4, CMPK2, CMTM8, CNEP1R1, CNNM3, CNNM4, CNOT6, CNOT6L, CNOT7, CNPPD1, CNR1, CNR2, CNRIP1, CNTN1, CNTN2, COA5, COA8, COASY, COBL, COBLL1, COL13A1, COL15A1, COL20A1, COL4A3, COL8A2, COMMD6, COMT, COMTD1, COPE, COPS9, COPZ2, COQ10B, CORO1A, CORO2B, COX17, COX20, COX4I2, COX5B, COX6B1, COX7A1, COX8A, CPAMD8, CPE, CPED1, CPLX2, CPN1, CPNE2, CPSF6, CPVL, CRABP2, CRACDL, CRACR2B, CRBN, CREB1, CREBRF, CRIM1, CRIP1, CRIP2, CRLS1, CRY1, CRYAB, CRYBG2, CRYL1, CSAD, CSF3R, CSGALNACT2, CSMD2, CSRNP3, CST6, CST7, CTCF, CTDSPL2, CTH, CTNND2, CTSF, CTSW, CTTN, CTTNBP2, CWF19L2, CX3CL1, CX3CR1, CYB561, CYB561A3, CYGB, CYP1A1, CYP26B1, CYP27A1, CYP2A6, CYP2E1, CYP2F1, CYP4B1, CYRIA, CYSLTR2, CYSTM1, CYTH3, CYTL1, CYYR1, D2HGDH, DAAM1, DACH1, DAG1, DBH, DCAF10, DCHS1, DCLK2, DCN, DCTN3, DCXR, DDX3X, DDX5, DEK, DENND2A, DENND6A, DEPP1, DEXI, DFFB, DGKG, DHRS3, DHTKD1, DHX36, DHX40, DHX58, DICER1, DIMT1, DIPK1B, DIPK2A, DIPK2B, DIS3, DISP1, DLC1, DLG3, DLL4, DMXL1, DMXL2, DNAAF9, DNAH14, DNAJB9, DNAL4, DNASE1L3, DNMT3L, DOC2A, DOC2B, DOCK6, DOCK9, DOK2, DOP1A, DPH7, DPP4, DPP6, DPP7, DPT, DPY19L3, DPY19L4, DPYD, DQX1, DRC12, DTWD1, DTWD2, DTX3L, DUOX1, DUSP19, DUSP8, DXO, DYNC2I2, DYNLL2, DYNLT3, DZIP3, E4F1, EBAG9, EBPL, ECI1, ECM2, ECRG4, EDARADD, EDF1, EDN1, EDN3, EEF1AKMT2, EFCAB7, EFCC1, EFEMP2, EFHC2, EFHD1, EFNA1, EFNB1, EFNB2, EFR3A, EFR3B, EGF, EGFL7, EGFL8, EGR3, EHD1, EHD2, EHD3, EHD4, EIF2AK2, EIF3H, EIF4A2, ELMOD1, ELOVL1, ELOVL5, ELOVL7, EMCN, EMD, EML5, ENPEP, ENPP1, ENPP4, ENTPD1, ENTREP1, EOMES, EPAS1, EPB41, EPB41L4A, EPB41L4B, EPC2, EPHA3, EPHA4, EPM2AIP1, EPS8L1, EPS8L2, ERAP1, ERBB2, ERBIN, ERCC8, ERI2, ERO1B, ERP29, ESAM, ESCO1, ESM1, ESPN, ESR1, ESYT3, ETAA1, ETFBKMT, ETS1, ETV1, ETV5, EVA1B, EVI5, EVPL, EXD2, EXOC3L1, EXPH5, EZH1, EZH2, F10, F11, FADS1, FADS3, FAM107A, FAM117B, FAM120C, FAM135A, FAM13A, FAM162B, FAM167A, FAM167B, FAM174A, FAM174B, FAM20A, FAM219B, FAM222A, FAM3D, FAM76B, FAM89A, FAM89B, FAR1, FAR2, FAT4, FAU, FAXDC2, FBLN2, FBXL3, FBXL6, FBXL7, FBXO11, FBXO17, FBXO46, FBXO8, FCER1A, FCGBP, FCHO2, FCN3, FCSK, FDXACB1, FERMT2, FEZ1, FGD5, FGF11, FGFBP2, FGFR3, FGFR4, FIBIN, FIGN, FIS1, FKBP14, FKBP4, FKTN, FLRT3, FLT1, FLYWCH2, FMC1, FMO1, FMO2, FMOD, FMR1, FN3K, FNBP1L, FOLR1, FOSB, FOXF1, FOXF2, FOXJ1, FOXJ3, FOXN2, FOXO1, FOXP1, FOXP2, FOXP3, FPGT, FREM2, FRS3, FRZB, FSCN1, FSTL3, FUNDC1, FXYD1, FXYD3, FXYD6-FXYD2, FYTTD1, FZD1, FZD3, FZD4, FZD7, G0S2, G2E3, G6PC3, GABRA1, GAL3ST3, GALNT13, GALNT15, GALNT17, GALNT18, GALNT5, GAR1, GAS6, GATA2, GATA3, GATM, GBP2, GBP4, GBP5, GCKR, GDF10, GDPD3, GEMIN7, GFOD1, GFRA2, GGPS1, GGTLC1, GHR, GID4, GIGYF1, GIMAP1-GIMAP5, GIMAP4, GIMAP5, GIMAP6, GIMAP7, GIMAP8, GJA4, GJA5, GJB2, GLB1L2, GLCCI1, GLCE, GLP1R, GLRX5, GLYCTK, GMNC, GNA11, GNA14, GNAI1, GNAT3, GNG11, GNG3, GNG7, GNLY, GOPC, GPATCH3, GPBP1, GPCPD1, GPER1, GPIHBP1, GPM6A, GPR108, GPR146, GPR15, GPR155, GPR157, GPR4, GPRASP1, GPRASP2, GPRC5C, GPRIN2, GPRIN3, GPT, GRAMD1C, GRAMD2A, GRAP, GRAPL, GRB7, GRHL2, GRIA1, GRIN3B, GRK5, GRPEL2, GSE1, GSN, GSTA1, GSTA3, GSTM5, GSTP1, GSTZ1, GTPBP8, GUCY1A1, GUCY1B1, GULP1, GYPC, GZMA, GZMB, GZMK, H1-10, H1-2, H2AC15, H2AC19, H2AC20, H2AC21, H2AC6, H2AC8, H2BC21, H2BC9, H3C11, H3C4, H4C3, H4C5, H4C6, HAP1, HBB, HCST, HDAC7, HDHD3, HECA, HEG1, HELZ2, HEPACAM2, HERC6, HES1, HEY1, HEY2, HGF, HGFAC, HID1, HIF3A, HIGD1B, HIGD2A, HILPDA, HINT2, HIP1R, HIPK1, HIPK2, HLA-DQA2, HLA-DQB1, HLA-DQB2, HLA-DRB1, HLA-DRB5, HLX, HMBOX1, HMCN1, HMGB1, HMGCS2, HMGN1, HNRNPH3, HOXA2, HOXA4, HOXA5, HOXA6, HOXA7, HOXB2, HOXB3, HOXB7, HPCAL1, HPGD, HS3ST3B1, HSCB, HSD11B1, HSF4, HSH2D, HSPA12B, HSPA1L, HSPA4L, HUS1, HYAL1, HYAL2, HYCC2, HYKK, HYPK, IAPP, ICAM2, ICE2, ID1, ID3, IFI27, IFI35, IFI44, IFI44L, IFI6, IFIH1, IFIT2, IFIT3, IFNAR2, IFNLR1, IFT25, IGFBP3, IGFBPL1, IGIP, IKZF3, IL12RB1, IL15, IL17RD, IL18RAP, IL2RB, IL32, IL33, ING3, ING4, INMT, INPP1, INPP5A, INPP5J, INSYN1, INTS6L, INTS8, IPO7, IPPK, IQCK, IRAG2, IRAK1BP1, IRF2BP1, IRF2BP2, IRF2BPL, IRF6, IRF7, IRF9, IRGM, ISG15, ISLR, ITGA1, ITGA11, ITGA3, ITGA6, ITGAL, ITGB6, ITIH5, ITLN2, ITM2A, ITPKB, ITPRID1, IVNS1ABP, JADE1, JAM2, JCAD, JPH1, JRKL, JUND, JUP, KANK3, KANK4, KANSL1L, KAT6A, KAT6B, KBTBD2, KBTBD3, KCNB1, KCND3, KCNH6, KCNIP3, KCNJ10, KCNK12, KCNK17, KCNK2, KCNK3, KCNMB2, KCNMB4, KCNQ5, KDELR1, KDM4B, KDM4C, KDM6A, KDM6B, KDR, KHNYN, KIAA1217, KIF26A, KIF5A, KIF6, KIFC2, KIT, KL, KLF13, KLF2, KLF3, KLF4, KLF5, KLF7, KLHDC1, KLHDC3, KLHDC7A, KLHDC9, KLHL13, KLHL23, KLHL28, KLHL3, KLHL36, KLHL38, KLHL7, KLHL9, KLK11, KLRC2, KLRD1, KLRF1, KLRG1, KMT2C, KMT2E, KMT5B, KRAS, KRT7, KRT76, L1CAM, L3HYPDH, L3MBTL3, LAMC3, LAMTOR1, LAMTOR2, LAPTM4B, LARGE2, LATS1, LATS2, LAX1, LBH, LCOR, LDB1, LDB2, LDHD, LDLRAD1, LEMD2, LENG9, LEPR, LGALS9, LGI1, LGI3, LGR4, LGR5, LIAT1, LIFR, LIMD2, LIMS1, LIMS2, LIPE, LIPG, LMBRD1, LMTK1, LNX1, LOC102724197, LPAR3, LRCH3, LRIF1, LRP10, LRP4, LRP5, LRRC1, LRRC3, LRRC32, LRRC34, LRRC36, LRRC4, LRRC45, LRRC46, LRRC56, LRRC8B, LRRN1, LRRN3, LRRN4, LRRTM4, LSM11, LSM2, LSM4, LST1, LTBP2, LTBP3, LTBP4, LTN1, LUC7L3, LURAP1, LUZP2, LY6E, LY6L, LYPLA1, LYRM9, LYSMD3, LYVE1, MACROD1, MAFA, MAGI3, MAL, MAL2, MAML1, MAN1C1, MANBAL, MANEA, MAOA, MAOB, MAP2, MAP2K6, MAP3K13, MAP4K2, MAPK12, MAPK3, MAPK4, MAPK9, MAPRE3, MAPT, MARVELD2, MASP2, MAT2A, MATN2, MATN3, MATN4, MATR3, MBD5, MBLAC2, MBNL2, MBNL3, MBOAT2, MBTPS2, MC2R, MCC, MCCC1, MCF2L, MCTP2, MDGA1, MDK, MECOM, MED21, MED31, MEGF11, MEGF6, MEIS1, MEIS2, METTL18, METTL23, METTL24, METTL25, MFAP2, MFAP4, MFN2, MFNG, MFSD6L, MGAT3, MGST2, MGST3, MICA, MICB, MICOS10-NBL1, MICU3, MID1, MID2, MIER1, MIER3, MIF, MIF4GD, MIMS2, MINDY1, MKNK2, MKRN3, MLKL, MLLT3, MLLT6, MLPH, MME, MMP16, MMP28, MMP8, MMP9, MMRN2, MOB4, MORC3, MORN2, MORN5, MOXD1, MPDU1, MPHOSPH8, MPP2, MPV17, MRI1, MROH7, MRPL11, MRPL21, MRPL34, MRPL43, MRPS18A, MS4A1, MS4A15, MS4A6E, MSRB3, MT-ND1, MT-ND2, MT-ND3, MT-ND4, MT-ND4L, MT-ND6, MTMR10, MTURN, MTUS1, MVB12B, MX1, MX2, MYCT1, MYO10, MYO15B, MYO1A, MYO3B, MYO5C, MYO6, MYO9A, MYOZ1, MYRF, MYRIP, MYSM1, MZT2B, N4BP1, N4BP2, NAA16, NAA30, NAA38, NAB1, NADK2, NAE1, NAF1, NAMPT, NAP1L3, NBEAL1, NCALD, NCKAP1, NCR1, NDRG2, NDRG4, NDUFA11, NDUFA13, NDUFA2, NDUFA3, NDUFA7, NDUFAF8, NDUFB4, NDUFS7, NDUFV1, NEB, NECTIN4, NEDD8-MDP1, NEDD9, NELL1, NENF, NEO1, NEURL1B, NEXMIF, NEXN, NFAT5, NFATC3, NFE2, NFIA, NFYA, NHERF2, NHLRC2, NIN, NIPAL1, NIPAL2, NIPBL, NKAIN4, NKD1, NKD2, NKG7, NLGN4Y, NLK, NLRC5, NME3, NMNAT3, NMRAL1, NMRK1, NMUR1, NOP10, NOS1, NOSIP, NOSTRIN, NOTCH1, NOTCH4, NOVA2, NOX4, NPAT, NPR1, NPR3, NPRL2, NR1H2, NR2F2, NR3C1, NR3C2, NRARP, NRGN, NRIP1, NRIP2, NRM, NRN1, NRP1, NSG1, NSUN7, NTPCR, NTRK2, NUDT12, NUDT14, NUDT4, NUMB, NUP153, NUP210, NUP210L, NXF3, NXN, NXPE2, NXT2, NYNRIN, OAS2, OGN, OGT, OLFM1, OLFML2A, ORAI1, ORAI3, OSBPL6, OSGIN1, OSTN, OTC, OTUB1, OTUD1, OTUD7A, OVOL1, OXR1, P2RY10, P3H2, P4HA3, PADI2, PAFAH1B3, PAFAH2, PAGR1, PAIP2, PAK2, PALS1, PANK1, PAPOLG, PAPSS2, PARP12, PARP14, PARP9, PATZ1, PAWR, PAXX, PBX3, PCBD1, PCBP4, PCDH12, PCDH18, PCDH19, PCDHA4, PCDHB5, PCDHGB1, PCED1B, PCGF5, PCLO, PCM1, PCMTD1, PCMTD2, PCOLCE2, PCTP, PDCD10, PDCL, PDE2A, PDE3A, PDE4B, PDE4C, PDE5A, PDE7A, PDE8B, PDE9A, PDGFA, PDGFB, PDGFD, PDIA5, PDK2, PDLIM2, PDLIM3, PDS5B, PDZD2, PDZK1IP1, PECAM1, PELI2, PEMT, PER2, PEX39, PF4, PGAP2, PGAP4, PGGHG, PGM2L1, PHEX, PHF1, PHF11, PHF19, PHF20L1, PHF6, PHIP, PHLDB2, PHLPP1, PHOSPHO1, PHTF2, PHYHIPL, PI16, PIAS1, PIAS2, PIGP, PIGQ, PIGU, PIK3C2B, PIK3CA, PIK3CG, PIK3IP1, PIK3R1, PIK3R6, PIM3, PIN1, PIN4, PITPNM3, PJA2, PKDCC, PKIG, PKN1, PKN2, PKNOX2, PKP3, PLA2G1B, PLA2G2A, PLA2G5, PLAC8, PLAC9, PLAG1, PLCB1, PLCB4, PLCD1, PLCG2, PLCH2, PLEKHA1, PLEKHA2, PLEKHB1, PLEKHD1, PLEKHF2, PLEKHG1, PLEKHG5, PLLP, PLP1, PLPP3, PLSCR4, PLTP, PLVAP, PMEL, PML, PMS1, PNLDC1, PNMA8B, PNPLA8, PNPT1, PODXL, POF1B, POGK, POLR2E, POLR2F, POLR2K, POLR2M, POLR3F, POLR3GL, POPDC2, POU2AF1, POU2AF3, POU2F3, PP2D1, PPARA, PPARGC1A, PPDPF, PPHLN1, PPIL6, PPM1K, PPP1CB, PPP1R11, PPP1R12A, PPP1R13B, PPP1R13L, PPP1R14A, PPP1R16B, PPP1R1B, PPP1R3A, PPP1R3C, PPP2R2C, PPP2R3A, PPP2R5B, PPP3CC, PPP4R2, PPP4R3A, PPP4R3B, PPTC7, PRDM11, PRDX5, PRELP, PREX2, PRF1, PRICKLE1, PRICKLE2, PRIMA1, PRKAA1, PRKAA2, PRKCE, PRKCI, PRKD2, PRKD3, PROM1, PROSER2, PRP4K, PRPF39, PRPH, PRR18, PRR5L, PRRG1, PRSS53, PRSS8, PRUNE1, PSENEN, PSMB9, PSMG4, PSTK, PSTPIP2, PTBP2, PTBP3, PTCH1, PTCH2, PTCRA, PTGER1, PTGER3, PTGIR, PTGIS, PTGR3, PTMA, PTMS, PTPDC1, PTPMT1, PTPN12, PTPN4, PTPRB, PTPRC, PTPRCAP, PTPRG, PTPRM, PTPRR, PTPRU, PTRHD1, PUM1, PUM2, PUS10, PUSL1, PWWP2A, PXDC1, PXMP4, PXYLP1, QPCT, QSER1, QTGAL, QTMAN, RAB11A, RAB11B, RAB17, RAB1B, RAB25, RAB35, RAB36, RAB38, RAB3A, RAB6A, RAB6B, RAB7A, RABAC1, RABGAP1, RAC2, RAD9B, RAI14, RAI2, RAMP2, RAMP3, RANBP3L, RANBP6, RAP1A, RAP1GAP, RAPGEF2, RAPSN, RARB, RARG, RARRES2, RASA2, RASEF, RASGEF1A, RASGRP2, RASGRP3, RASIP1, RASL10A, RASL12, RASSF3, RASSF7, RASSF9, RAVER2, RB1, RB1CC1, RBBP8NL, RBL2, RBM12B, RBM26, RBM38, RBM41, RBM43, RBP2, RBP4, RDH14, RDX, RECK, RERG, RET, RETSAT, REV3L, RFLNB, RFTN2, RFX8, RGCC, RGL2, RGN, RGS12, RGS13, RGS3, RGS4, RGS5, RGS6, RGS7, RGS9, RHBDD2, RHBDF1, RHD, RHOBTB1, RHOBTB3, RHOF, RHOG, RICTOR, RIGI, RIMBP2, RIN2, RIPK4, RIPOR1, RIPPLY3, RMDN1, RMND5B, RNASE4, RNF114, RNF122, RNF125, RNF13, RNF139, RNF144A, RNF145, RNF146, RNF167, RNF180, RNF182, RNF213, RNF24, RNF26, RNF38, RNF39, RNF43, RNF8, RNGTT, RNPC3, ROBO2, ROBO4, ROCK1, ROCK2, ROGDI, ROMO1, RORC, RPGRIP1, RPL18A, RPL36, RPL36A-HNRNPH2, RPL36AL, RPL8, RPLP2, RPS21, RPS27, RPS6, RPS6KA3, RRAS, RSAD2, RSBN1, RSBN1L, RTKN, RTKN2, RTL8A, RTL8C, RTP4, RUNDC3A, RUNX1T1, RUNX2, RUSC2, RUSF1, RXFP1, RXRG, RYBP, S100A16, S100A3, S100A4, S100A9, S100G, S100PBP, S1PR1, S1PR4, SACM1L, SAFB2, SAMD12, SAMD9, SAMHD1, SARDH, SART1, SAT2, SCAMP2, SCAMP3, SCAPER, SCARA3, SCARB1, SCD, SCD5, SCGB1A1, SCGB3A1, SCGB3A2, SCLT1, SCN3B, SCN4B, SCN7A, SCNN1B, SCNN1G, SCRN2, SCUBE1, SCUBE2, SDC1, SDF2, SEC14L1, SEC14L2, SEC14L3, SEC14L4, SECTM1, SELENOK, SELENOM, SELENOP, SELENOW, SELL, SEMA3B, SEMA3G, SEMA5A, SEMA6A, SENP6, SENP7, SEPTIN7, SERF1B, SERINC3, SERPINA1, SERPINB10, SERPINB9, SERPINC1, SERPINF1, SERTM1, SETDB2, SEZ6, SEZ6L, SF3B5, SFT2D1, SFT2D3, SFTA2, SFXN5, SGCA, SGCG, SGPP2, SGTB, SH2D3C, SH2D7, SH3GL2, SH3GLB2, SH3TC2, SHANK3, SHARPIN, SHC2, SHE, SHISA3, SHLD1, SHOC2, SHPRH, SHROOM2, SHROOM4, SIAH1, SIGIRR, SIKE1, SIPA1L2, SIRT1, SIRT5, SLAIN2, SLC10A5, SLC12A8, SLC15A2, SLC15A3, SLC16A12, SLC16A2, SLC16A4, SLC16A7, SLC22A17, SLC24A3, SLC24A5, SLC25A11, SLC25A19, SLC25A23, SLC25A33, SLC25A38, SLC25A51, SLC26A3, SLC27A2, SLC28A3, SLC29A1, SLC2A12, SLC2A13, SLC35A3, SLC35E2B, SLC37A3, SLC38A5, SLC39A13, SLC44A2, SLC44A3, SLC51B, SLC52A3, SLC5A1, SLC5A9, SLC61A1, SLC66A2, SLC6A16, SLC6A2, SLC6A4, SLC6A9, SLC75A1, SLC7A10, SLC9B1, SLCO1A2, SLCO2A1, SLCO4C1, SLF2, SLFN5, SLITRK6, SLX9, SMAD6, SMAD7, SMARCA1, SMARCA2, SMCHD1, SMIM15, SMIM26, SMOX, SMS, SMTNL2, SMURF2, SNRK, SNRNP48, SNRPC, SNX14, SNX15, SNX16, SNX21, SNX33, SOCS3, SOS1, SOSTDC1, SOX12, SOX13, SOX17, SOX18, SOX6, SOX7, SOX9, SP1, SP100, SP4, SP5, SPATA13, SPATA9, SPATS2L, SPHKAP, SPINT1, SPINT2, SPN, SPNS2, SPOCK2, SPON2, SPPL2A, SPRY2, SPRY4, SPTA1, SPTB, SPTBN1, SPTSSA, SRCIN1, SRGAP1, SRMS, SSBP3, SSC4D, SSH3, SSTR1, SSTR4, ST3GAL4, ST3GAL6, ST6GALNAC2, ST6GALNAC3, ST6GALNAC5, ST6GALNAC6, ST7L, ST8SIA6, STAG1, STAG2, STARD10, STARD13, STARD3, STARD6, STARD8, STARD9, STAT1, STEEP1, STK17B, STK26, STK32B, STK36, STK4, STPG1, STRN3, STX7, STXBP3, STXBP6, STYXL2, SULT1A1, SULT1A2, SULT1C4, SULT2B1, SURF1, SURF4, SUSD2, SVBP, SWT1, SYDE1, SYDE2, SYNDIG1, SYNE1, SYNJ2BP, SYNM, SYNPO, SYT15, SYT17, SYT6, SYT7, TAB2, TACR3, TADA1, TAF11, TAF1B, TAF1C, TAF9B, TAGLN, TAL1, TANGO2, TASOR, TASOR2, TBC1D15, TBC1D8B, TBCB, TBCK, TBK1, TBX2, TBX21, TBX3, TBX4, TBX5, TCEAL1, TCF12, TCF21, TCF7, TCF7L2, TCIM, TCP11L2, TCP11X2, TDRD10, TDRP, TEAD2, TEAD4, TECR, TEF, TEK, TEKT1, TERB1, TESC, TET1, TEX15, TFPI, TGFBR3, TGM1, TGS1, THAP1, THAP7, THBD, THEM5, THRA, THRB, THSD1, THSD7A, TIAM2, TIE1, TIGD5, TIMM17B, TIMMDC1, TIMP2, TIMP3, TIPRL, TJP1, TLE1, TLE4, TLE5, TLL1, TMCC2, TMCC3, TMEM100, TMEM106B, TMEM106C, TMEM109, TMEM116, TMEM117, TMEM119, TMEM120A, TMEM125, TMEM126A, TMEM130, TMEM140, TMEM141, TMEM147, TMEM150C, TMEM160, TMEM161B, TMEM178A, TMEM179B, TMEM184A, TMEM185A, TMEM204, TMEM205, TMEM216, TMEM219, TMEM222, TMEM229A, TMEM229B, TMEM25, TMEM252, TMEM258, TMEM26, TMEM33, TMEM37, TMEM44, TMEM47, TMEM53, TMEM64, TMEM70, TMEM71, TMEM80, TMEM86B, TMOD1, TMPO, TMPRSS2, TMSB15A, TMT1A, TMTC3, TMTC4, TMX4, TNFRSF13B, TNFRSF14, TNFSF10, TNFSF12-TNFSF13, TNNC1, TNS1, TOGARAM1, TOMM6, TOP2B, TOX2, TOX3, TP53BP2, TP53I11, TPD52L1, TPI1, TPPP, TPPP3, TPSB2, TRANK1, TRAPPC2, TRAPPC6A, TRDMT1, TREML1, TRIB2, TRIL, TRIM13, TRIM17, TRIM21, TRIM23, TRIM33, TRIM34, TRIM39-RPP21, TRIM46, TRIM65, TRIM66, TRIM8, TRIQK, TRIR, TRMT112, TRNT1, TRPC1, TRPC3, TRPM4, TRPM5, TRPM7, TRPT1, TSC22D2, TSC22D3, TSC22D4, TSLIG3C, TSPAN1, TSPAN12, TSPAN13, TSPAN18, TSPAN2, TSPAN33, TSPAN4, TSPAN7, TSPAN8, TSPAN9, TSPOAP1, TSPYL4, TTC23, TTC32, TTC33, TTPA, TTYH3, TUBB1, TUBD1, TUBG2, TUBGCP5, TUFT1, TUT4, TWSG1, TXK, TXNIP, TXNL4B, TYROBP, U2SURP, UBA3, UBA6, UBA7, UBE2A, UBE2D2, UBE2E3, UBE2G1, UBE2V2, UBE3A, UBL3, UCHL5, UFSP1, UGCG, ULK2, UNC13B, UNC13D, UPK1B, UPK3BL1, UPP1, UQCC3, USF1, USF3, USHBP1, USP18, USP29, USP31, USP32, USP33, USP34, USP37, USP46, USP53, USP9X, UTRN, UTY, UVSSA, VAMP2, VAMP4, VAMP5, VANGL2, VASH1, VAT1, VAV3, VEGFA, VEZF1, VGLL1, VIPR1, VIPR2, VKORC1, VMA21, VMA22, VMAC, VPS13A, VPS25, VPS28, VPS54, VPS72, VSIG2, VSNL1, VTI1A, VTN, VWA2, VWF, WAC, WASL, WBP2, WBP4, WDR37, WDR44, WDR83OS, WFDC1, WFS1, WIF1, WNK2, WNT4, WNT7A, WSCD1, WWC3, WWP1, XAF1, XCL1, XIAP, XPNPEP2, XPO1, XPO4, XPOT, XRCC1, XRN1, YAF2, YES1, YIPF3, YIPF4, YIPF6, YPEL3, YPEL4, YTHDC1, YTHDC2, YTHDF1, YTHDF3, ZBTB10, ZBTB12, ZBTB20, ZBTB26, ZBTB39, ZBTB4, ZBTB44, ZBTB6, ZC2HC1A, ZC2HC1C, ZC3H10, ZC3H14, ZC4H2, ZCCHC3, ZCWPW2, ZDHHC1, ZDHHC17, ZDHHC2, ZDHHC20, ZFHX4, ZFR, ZFX, ZFYVE16, ZFYVE9, ZGPAT, ZHX1, ZHX2, ZKSCAN4, ZKSCAN8, ZMAT1, ZMYM2, ZMYM5, ZMYM6, ZMYND11, ZMYND15, ZNF106, ZNF260, ZNF292, ZNF358, ZNF362, ZNF423, ZNF461, ZNF503, ZNFX1, ZNRD2, ZRANB2, ZSCAN20, ZSCAN21, ZSCAN26, ZZZ3
